Paper: PMC12331922
Source: Rummagene, which extracts columns of genes from supplementary tables. Genes are given as human symbols even where the study used another organism, and not in the table's order.

Column: 41598_2025_13942_MOESM2_ESM.xlsx-Table_S5_IPA_Molecules-2000-2024_QIAGEN_All_rights_reserved
Genes (1521): A1BG, A2M, AAMDC, AARS1, AASDHPPT, ABCF1, ABHD10, ABHD11, ABHD14B, ABLIM2, ACAA1, ACAA2, ACAD8, ACADM, ACADS, ACADSB, ACADVL, ACAT1, ACLY, ACO1, ACO2, ACOT1, ACOT13, ACOT9, ACP1, ACSF2, ACSL1, ACSL3, ACSS1, ACTA1, ACTA2, ACTB, ACTBL2, ACTN1, ACTN2, ACTN3, ACTN4, ACTR1A, ACTR2, ACY1, ACYP2, ADH1A, ADH1B, ADH5, ADHFE1, ADI1, ADPRHL1, ADPRS, ADSL, ADSS1, AFG3L2, AFM, AGL, AGMAT, AGO2, AGO3, AGT, AHCY, AHNAK, AHSA1, AHSG, AHSP, AIFM1, AIMP1, AIMP2, AK1, AK2, AK3, AKR1A1, AKR1B1, AKR1C3, AKR7A2, ALAD, ALB, ALDH1A1, ALDH1B1, ALDH1L1, ALDH2, ALDH3A2, ALDH4A1, ALDH5A1, ALDH6A1, ALDH7A1, ALDH9A1, ALDOA, ALDOC, AMBP, AMPD1, ANK1, ANK2, ANK3, ANKRD1, ANKRD2, ANXA1, ANXA11, ANXA2, ANXA3, ANXA4, ANXA5, ANXA6, ANXA7, AOC3, AP2B1, AP2M1, APCS, APEH, APEX1, APIP, APOA1, APOA2, APOA4, APOB, APOBEC2, APOC1, APOC3, APOD, APOE, APOH, APOO, APOOL, APRT, ARF1, ARF3, ARF6, ARHGAP1, ARHGDIA, ARL6IP5, ARL8B, ARPC4, ARPC5L, ART3, ASPA, ASS1, ATAD1, ATAD3A, ATIC, ATL2, ATP1A1, ATP1A2, ATP1B1, ATP2A1, ATP2A2, ATP2A3, ATP5F1A, ATP5F1B, ATP5F1C, ATP5F1D, ATP5IF1, ATP5ME, ATP5MF, ATP5MG, ATP5MJ, ATP5MK, ATP5PB, ATP5PD, ATP5PF, ATP5PO, ATP6V1A, ATP6V1B2, ATP6V1E1, ATPAF1, ATXN10, AUH, AZGP1, B2M, BAG3, BANF1, BCAT2, BCL2L13, BDH1, BIN1, BKGD, BLVRA, BLVRB, BPGM, BROX, BSG, BTF3, BTF3L4, BZW2, C1QBP, C1QC, C3, C4BPA, C6orf136, CA1, CA2, CA3, CA4, CAB39, CACNA1S, CACNA2D1, CACNB1, CACNG1, CALML5, CALR, CALU, CAMK2A, CAMK2B, CAMK2D, CAMK2G, CAND1, CAND2, CANX, CAP1, CAP2, CAPN1, CAPN2, CAPN3, CAPNS1, CAPZA1, CAPZA2, CAPZB, CARD19, CARM1, CARNS1, CASQ1, CASQ2, CAST, CAT, CAV1, CAVIN1, CAVIN2, CAVIN4, CBR1, CCS, CCT2, CCT3, CCT4, CCT5, CCT6A, CCT7, CCT8, CD36, CD38, CD59, CDC37, CDC42, CDH13, CENPV, CES2, CFB, CFH, CFL1, CFL2, CHCHD2, CHCHD3, CHMP2A, CHMP4B, CIRBP, CISD1, CKB, CKM, CKMT2, CLIC5, CLIP1, CLTC, CLU, CLYBL, CMA1, CMBL, CMPK1, CMYA5, CNBP, CNDP2, CNN1, COA5, COA6, COASY, COBL, COL15A1, COL18A1, COL1A1, COL1A2, COL3A1, COL4A1, COL4A2, COL6A1, COL6A2, COL6A3, COMT, COMTD1, COPB1, COPB2, COPS2, COPS3, COPS4, COPS5, COPS6, COPS7A, COQ10A, COQ3, COQ5, COQ6, COQ7, COQ8A, COQ9, CORO6, COX17, COX4I1, COX5A, COX5B, COX6A2, COX6B1, COX6C, COX7A1, COX7A2, COX7C, COXFA4, CP, CPA3, CPNE1, CPNE3, CPT1B, CPT2, CRAT, CRIP1, CRIP2, CRKL, CRYAB, CRYM, CRYZ, CS, CSE1L, CSNK2A1, CSNK2A3, CSRP1, CSRP3, CSTB, CTSD, CUL1, CUL2, CUL3, CUL4A, CUL5, CUTA, CUTC, CYB5B, CYB5R1, CYB5R3, CYC1, CYCS, CYRIB, CZIB, DAG1, DARS1, DBI, DBT, DCAF6, DCN, DCPH1, DCTN1, DCTN2, DCXR, DDAH1, DDB1, DDOST, DDT, DDX1, DDX19A, DDX39B, DDX3X, DDX6, DECR1, DEPTOR, DES, DGLUCY, DHRS4, DHRS7, DHRS7B, DHRS7C, DIABLO, DLAT, DLD, DLST, DMAC2L, DMD, DNAJA2, DNAJA3, DNAJA4, DNAJB4, DNAJC11, DNM1L, DNM2, DNPEP, DNPH1, DPP3, DPT, DPYSL2, DPYSL3, DSTN, DTNA, DUSP29, DUSP3, DYNC1H1, DYNC1I2, DYNC1LI1, DYNLL2, DYNLRB1, DYSF, ECH1, ECHDC3, ECHS1, ECI1, ECI2, ECPAS, EDF1, EEF1A1, EEF1A2, EEF1B2, EEF1D, EEF1G, EEF2, EHBP1L1, EHD1, EHD2, EHD4, EIF1, EIF1AX, EIF1AY, EIF2S1, EIF2S3, EIF3A, EIF3B, EIF3C, EIF3D, EIF3E, EIF3F, EIF3G, EIF3J, EIF3L, EIF3M, EIF4A1, EIF4A2, EIF4B, EIF4G1, EIF4G2, EIF4H, EIF5, EIF5A, ELOB, ELOC, EMC3, EML1, ENDOD1, ENDOG, ENO1, ENO3, ENOPH1, EPB41, EPB42, EPHX1, EPHX2, EPRS1, ERAP1, ERGIC1, ERLIN2, ERP29, ESD, ESYT1, ESYT2, ETF1, ETFA, ETFB, ETFDH, EZR, F2, FABP3, FABP4, FABP5, FAH, FAHD1, FAHD2A, FAM162A, FARSA, FARSB, FBN1, FBP1, FBP2, FECH, FERMT2, FGA, FGB, FGG, FH, FHL1, FHL3, FHOD1, FIS1, FITM1, FKBP1A, FKBP3, FLNA, FLNC, FLOT1, FLOT2, FN1, FN3K, FNTA, FTH1, FUNDC2, FUS, FXR1, FYCO1, G3BP1, GABARAPL2, GAMT, GANAB, GAPDH, GARS1, GART, GBE1, GC, GCLC, GCLM, GCN1, GCSH, GDI1, GDI2, GET3, GFM1, GGCT, GHITM, GLO1, GLOD4, GLRX, GLRX3, GLUD1, GMFB, GMPR, GNAS, GNB2, GNPDA1, GOT1, GOT2, GPD1, GPD1L, GPD2, GPI, GPS1, GPT, GPX1, GPX3, GPX4, GRB2, GRHPR, GRSF1, GSN, GSPT2, GSR, GSTK1, GSTM1, GSTM2, GSTM3, GSTM4, GSTO1, GSTP1, GSTT1, GSTZ1, GYG1, GYS1, H1-0, H1-2, H1-4, H2AC12, H2AC14, H2AC20, H2AC21, H2AC25, H2AC6, H2AC7, H2AJ, H2AZ1, H2BC11, H2BC12, H2BC12L, H2BC13, H2BC14, H2BC15, H2BC17, H2BC18, H2BC21, H2BC26, H2BC3, H2BC5, H2BC9, H3-4, H6PD, HADH, HADHA, HADHB, HAGH, HARS1, HBB, HBD, HBG1, HBG2, HBQ1, HDDC2, HDGF, HDHD2, HDHD5, HEBP2, HHATL, HIBADH, HIBCH, HIGD1A, HINT1, HINT2, HINT3, HK1, HLA-A, HLA-B, HMBS, HMGB1, HMGN2, HNRNPA1, HNRNPA2B1, HNRNPA3, HNRNPAB, HNRNPC, HNRNPD, HNRNPH1, HNRNPH2, HNRNPK, HNRNPM, HNRNPU, HOMER1, HP, HP1BP3, HPRT1, HPX, HRC, HRG, HRNR, HSD17B10, HSD17B12, HSD17B4, HSD17B8, HSDL1, HSDL2, HSP90AA1, HSP90AB1, HSP90B1, HSPA2, HSPA4, HSPA5, HSPA8, HSPA9, HSPB1, HSPB2, HSPB3, HSPB6, HSPB7, HSPB8, HSPD1, HSPE1, HSPG2, IAH1, IARS2, IBA57, IDE, IDH1, IDH2, IDH3A, IDH3B, IDH3G, IDI1, IDI2, ILK, IMMT, IMPA1, IMPA2, IMPDH2, IPO5, IPO7, ISOC1, ISOC2, ITGB1, ITIH1, ITIH2, ITIH4, JCHAIN, JPH1, JPH2, JSRP1, KARS1, KGD4, KLHL31, KLHL40, KLHL41, KNG1, KPNA1, KPNA3, KPNA4, KPNA6, KPNB1, KRT1, KRT10, KRT14, KRT17, KRT2, KRT5, KRT6A, KRT6C, KRT9, L2HGDH, LACTB, LAMA2, LAMB1, LAMB2, LAMC1, LAMP2, LANCL1, LAP3, LDB3, LDHA, LDHB, LDHD, LETM1, LGALS1, LIMCH1, LMAN1, LMCD1, LMNA, LMNB2, LMOD2, LMOD3, LNPK, LONP1, LRG1, LRPPRC, LRRC2, LRRC20, LRRC39, LRRC47, LSS, LTA4H, LUM, LYPLA1, LYPLA2, LYRM7, LYST, MACROD1, MACROH2A1, MAN2C1, MAOA, MAOB, MAP2K1, MAP2K2, MAP2K3, MAP2K6, MAP3K20, MAP4, MAPK1, MAPK12, MAPK14, MAPRE2, MAPT, MARCKS, MAT2A, MATR3, MAVS, MB, MCCC1, MCCC2, MCEE, MCTS1, MCU, MDH1, MDH2, ME1, ME2, MECR, METTL26, MFAP5, MGST2, MGST3, MICOS10, MICOS13, MIF, MIMS2, MLEC, MLIP, MPC1, MPC2, MPI, MPST, MRPL38, MRPL44, MRPL47, MRPS27, MRPS34, MRPS5, MRPS9, MSN, MT-ATP8, MT-CO1, MT-CO2, MT-CO3, MT-CYB, MT-ND1, MT-ND2, MT-ND4, MT-ND5, MTARC2, MTCH2, MTHFD1, MTPN, MTX2, MUSTN1, MYBPC1, MYBPC2, MYBPH, MYH1, MYH11, MYH13, MYH14, MYH15, MYH2, MYH3, MYH4, MYH6, MYH7, MYH7B, MYH8, MYH9, MYL1, MYL11, MYL12A, MYL12B, MYL2, MYL3, MYL4, MYL6, MYL6B, MYL9, MYLK2, MYO18A, MYO1C, MYOM1, MYOM2, MYOM3, MYOT, MYOZ1, MYOZ2, MYOZ3, MYPN, NACA, NAMPT, NAP1L4, NAPA, NAPRT, NARS1, NAXD, NAXE, NDRG2, NDUFA10, NDUFA11, NDUFA12, NDUFA13, NDUFA2, NDUFA3, NDUFA5, NDUFA6, NDUFA7, NDUFA8, NDUFA9, NDUFAB1, NDUFAF4, NDUFB1, NDUFB10, NDUFB11, NDUFB3, NDUFB4, NDUFB5, NDUFB6, NDUFB7, NDUFB8, NDUFB9, NDUFC2, NDUFS1, NDUFS2, NDUFS3, NDUFS4, NDUFS5, NDUFS6, NDUFS7, NDUFS8, NDUFV1, NDUFV2, NEB, NEDD8, NEK7, NES, NEXN, NIBAN1, NID1, NID2, NIF3L1, NIPSNAP2, NIPSNAP3B, NIT1, NIT2, NLRX1, NME1, NME2, NNT, NOL3, NPEPPS, NPLOC4, NPM1, NQO2, NRAP, NSFL1C, NT5C, NT5C1A, NT5C3A, NTMT1, NUCLEOLIN, NUDT2, NUTF2, NXN, OBSCN, OCIAD1, OGDH, OGN, OLA1, OPA1, OPA3, OPLAH, OPTN, ORM1, ORM2, OSBP, OSBPL1A, OTUB1, OXCT1, OXSR1, P4HB, PA2G4, PABPC1, PABPC4, PACSIN3, PADI2, PAFAH1B1, PAFAH1B2, PAFAH1B3, PAICS, PALLD, PANK4, PARK7, PARP1, PARVB, PBXIP1, PCBD1, PCBD2, PCBP1, PCBP2, PCCA, PCCB, PCMT1, PCYOX1, PCYT2, PDAP1, PDCD5, PDCD6IP, PDHA1, PDHB, PDHX, PDIA3, PDIA6, PDK2, PDLIM1, PDLIM3, PDLIM5, PDLIM7, PDP1, PDXK, PEA15, PEBP1, PEPD, PERM1, PFDN2, PFDN4, PFDN5, PFKL, PFKM, PFN1, PFN2, PGAM1, PGAM2, PGD, PGK1, PGK2, PGLS, PGM1, PGM5, PGP, PGPEP1, PGRMC2, PHB1, PHB2, PHKA1, PHKB, PHKG1, PHPT1, PIN1, PITHD1, PITRM1, PKM, PLAA, PLCD4, PLEC, PLG, PLGRKT, PLIN2, PLIN3, PLIN4, PLIN5, PLN, PLPBP, PMP2, PNP, PNPO, PNPT1, PON1, POTEI, PPA1, PPA2, PPIA, PPIB, PPIF, PPM1A, PPM1B, PPP1CB, PPP1R12B, PPP1R1A, PPP1R2, PPP1R27, PPP1R2B, PPP1R3A, PPP1R7, PPP2CA, PPP2CB, PPP2R1A, PPP2R2A, PPP2R5D, PPP3CA, PPP3CB, PPP3R1, PPP5C, PRDX1, PRDX2, PRDX3, PRDX4, PRDX5, PRDX6, PREB, PRELP, PREP, PRKAA2, PRKAB2, PRKACA, PRKAG1, PRKAR1A, PRKAR2A, PRKCSH, PRKG1, PRKRA, PRMT1, PRMT5, PROB1, PRPS1, PRR33, PRXL2A, PSAP, PSMA1, PSMA2, PSMA3, PSMA4, PSMA5, PSMA6, PSMA7, PSMB1, PSMB2, PSMB3, PSMB5, PSMB6, PSMB7, PSMC1, PSMC2, PSMC3, PSMC4, PSMC5, PSMC6, PSMD1, PSMD11, PSMD12, PSMD13, PSMD14, PSMD2, PSMD3, PSMD4, PSMD5, PSMD6, PSMD7, PSMD8, PSMD9, PSME1, PSME2, PSMF1, PTGES2, PTGES3, PTGR2, PTPA, PTRHD1, PUDP, PURA, PVALB, PYGB, PYGM, PYURF, QARS1, QDPR, RAB10, RAB11B, RAB12, RAB18, RAB1B, RAB21, RAB2A, RAB35, RAB5B, RAB5C, RAB7A, RAC1, RACK1, RAD23A, RAD23B, RALA, RAN, RAP1A, RAP1B, RARS1, RASA4, RBBP7, RBP4, RBX1, RDX, REEP5, RHOA, RMDN1, RNF123, RNF170, RNF7, RNH1, RNPEP, RPIA, RPL10, RPL10A, RPL11, RPL12, RPL13, RPL13A, RPL14, RPL15, RPL17, RPL18, RPL18A, RPL19, RPL21, RPL23, RPL23A, RPL24, RPL27, RPL27A, RPL28, RPL29, RPL30, RPL31, RPL32, RPL36, RPL37A, RPL38, RPL3L, RPL4, RPL5, RPL6, RPL7, RPL7A, RPL8, RPL9, RPLP0, RPLP1, RPLP2, RPN1, RPN2, RPS10, RPS11, RPS12, RPS13, RPS14, RPS15, RPS15A, RPS16, RPS18, RPS19, RPS2, RPS20, RPS21, RPS24, RPS26, RPS27A, RPS28, RPS3, RPS3A, RPS4X, RPS5, RPS6, RPS6KA3, RPS7, RPS8, RPS9, RPSA, RRAGC, RRAS, RRAS2, RSU1, RTCA, RTCB, RTN2, RTN4, RTN4IP1, RTRAF, RYR1, S100A1, S100A10, S100A11, S100A13, S100A4, S100A6, S100A7, S100A8, SAMM50, SAR1A, SAR1B, SARS1, SBDS, SCCPDH, SCRN3, SDHA, SDHB, SDHC, SDHD, SDR39U1, SEC22B, SEC23A, SEC24C, SELENBP1, SELENOW, SENP8, SERBP1, SERPINA1, SERPINA3, SERPINB1, SERPINB6, SERPINC1, SERPIND1, SERPINF1, SERPINF2, SERPING1, SESN1, SETD7, SGCA, SGCB, SGCD, SGCG, SH3BGR, SIRT3, SIRT5, SKP1, SLC16A1, SLC16A3, SLC25A11, SLC25A12, SLC25A20, SLC25A3, SLC25A4, SLC25A42, SLC25A5, SLC25A6, SLC27A1, SLC29A1, SLC2A1, SLC2A4, SLC35B1, SLC37A4, SLC41A3, SLC4A1, SLIRP, SLMAP, SMDT1, SMIM20, SMPX, SMTN, SMTNL1, SMTNL2, SMYD1, SNCA, SNRPB, SNRPD3, SNRPF, SNRPN, SNTA1, SNTB1, SNTB2, SNX3, SOD1, SOD2, SORBS1, SORD, SPEG, SPR, SPTA1, SPTAN1, SPTB, SPTBN1, SQSTM1, SRI, SRL, SRP14, SRPRB, SSBP1, SSPN, ST13, STAC3, STBD1, STIM1, STIP1, STOM, STOML2, STRAP, STT3B, STUB1, SUCLA2, SUCLG1, SUCLG2, SUN2, SURF4, SVIL, SYNCRIP, SYNE1, SYNE2, SYNGR2, SYNJ2BP, SYNM, SYNPO, SYNPO2, SYNPO2L, SYPL2, TACO1, TAGLN, TAGLN2, TALDO1, TARDBP, TATDN1, TBC1D17, TBCA, TCAP, TCP1, TECR, TF, TFAM, TGFBI, TGM2, THBS1, THEM6, TIMCC, TIMM13, TIMM44, TIMM50, TIMM8A, TINAGL1, TIPRL, TLN1, TLN2, TMA7, TMCO1, TMED10, TMED2, TMED9, TMEM109, TMEM11, TMEM126A, TMEM143, TMEM14C, TMEM205, TMEM38A, TMEM43, TMLHE, TMOD1, TMOD4, TMT1A, TMX2, TMX4, TNNC1, TNNC2, TNNI1, TNNI2, TNNT1, TNNT3, TNXB, TOLLIP, TOM1, TOMM22, TOMM40, TOMM70, TPI1, TPM1, TPM2, TPM3, TPM4, TPP1, TPP2, TPPP3, TPT1, TRAP1, TRDN, TRIM54, TRIM72, TRIP10, TSPO, TST, TTN, TTR, TUBA1A, TUBA1B, TUBA4A, TUBA8, TUBB, TUBB2A, TUBB4B, TUBB6, TUFM, TWF2, TXLNB, TXN, TXN2, TXNDC17, TXNL1, TXNRD1, UBA1, UBA3, UBAC1, UBB, UBE2D1, UBE2D2, UBE2D3, UBE2D4, UBE2K, UBE2L3, UBE2L5, UBE2M, UBE2N, UBE2V1, UBE2V2, UCHL1, UCHL3, UFD1, UGP2, UNC45B, UQCC2, UQCR10, UQCRB, UQCRC1, UQCRC2, UQCRFS1, UQCRH, UQCRQ, USO1, USP14, USP15, USP5, USP9X, USP9Y, VAMP2, VAPA, VAPB, VAT1, VBP1, VCL, VCP, VDAC1, VDAC2, VDAC3, VIM, VPS25, VPS28, VPS29, VPS35, VPS4A, VTA1, VTN, WARS1, WDR1, WDR77, XIRP1, XIRP2, XPO1, XRCC5, XRCC6, YBX1, YBX3, YWHAB, YWHAE, YWHAG, YWHAH, YWHAQ, YWHAZ, ZYX

Column: 41598_2025_13942_MOESM2_ESM.xlsx-Table_S7_GPF_IPA_Report-Unnamed_11
Genes (5): ACADSB, ANK3, CAV1, FABP4, TRDN

Column: 41598_2025_13942_MOESM2_ESM.xlsx-Table_S9_HpH_STRING-Unnamed_9
Genes (138): AARS1, ACADSB, ACTN1, ACTN3, ADPRS, AKR1C2, AKR1C3, ANK2, ANXA1, ANXA4, APEX1, ATAD1, BDH1, C4A, CALU, CAV1, CAVIN4, CD59, CDC37, CKB, CLIC5, COL18A1, COL1A2, COQ3, CPNE3, CRIP1, CUL3, CYRIB, DNPEP, DYNC1LI1, ECHDC3, EDF1, EHD1, EHD4, EIF3B, EIF3J, EIF4H, ERAP1, ETF1, FERMT2, FNTA, G3BP1, GART, GDI1, GPS1, GPX3, H2AC21, HDGF, HMGN2, HNRNPA3, HNRNPC, HNRNPH2, HSD17B4, HSP90B1, HSPB3, ITIH2, KRT2, LMAN1, LRRC39, LYST, MAP2K1, MAPK1, MAPK12, MAPK14, MATR3, MECR, MFAP4, MFAP5, MLEC, MSN, MTARC2, MYBPH, MYL6, MYL9, NAPRT, NAXD, NEK7, NES, NPM1, NTMT1, OPLAH, OSBP, OSBPL1A, OXCT1, PALLD, PCCB, PDAP1, PDIA3, PDK2, PEPD, PGD, PGRMC2, PLAA, PLPBP, PNPT1, PPA2, PRELP, PRKCSH, PRMT1, PRMT5, PURA, PYURF, RAB5B, RBBP7, RBP4, RPL11, RPL18A, RPL27, RPL37A, RPS6, RRAS2, RTCB, RTRAF, S100A13, SAR1A, SARS1, SDHD, SEC22B, SEC23A, SLC37A4, SMIM20, SNX3, SPTBN1, SRI, STAC3, SYNCRIP, SYNJ2BP, TAGLN, TAGLN2, TIMM50, TMEM205, TMLHE, TOLLIP, TXN2, UFD1, VBP1, VPS35, VPS4A

Column: 41598_2025_13942_MOESM2_ESM.xlsx-Table_S10_GPF_STRING-Unnamed_9
Genes (126): ABHD10, ACADSB, ACTA2, ACTN3, ALDH3A2, ANK3, ANXA1, AP2B1, APEX1, APOC1, APOE, ASS1, ATL2, ATP6V1B2, BCAT2, C4A, C4B_2, CARNS1, CAV1, CAVIN4, CDC37, CKB, CNDP2, COL18A1, COMTD1, CRIP1, CRKL, DCN, DDX19A, DDX39B, DIABLO, DPT, DPYSL2, DUSP29, EIF3J, EPB41, ERAP1, FABP4, FECH, FLNA, FTH1, GCSH, GET3, GGCT, GPS1, GPX3, GSTT1, H6PD, HDDC2, HDGF, HNRNPA3, HNRNPD, HSP90B1, IDI1, IMPA1, KRT2, LAMB1, LIMCH1, LMOD2, LRRC39, MAPK1, MAPK12, MCCC2, MCEE, MSN, MT-ND2, MYBPH, MYH11, MYL6, MYL6B, NAXD, NEK7, NIF3L1, NPM1, OGN, PAFAH1B2, PCBD1, PDAP1, PDCD5, PDXK, PGLS, PGPEP1, PGRMC2, PLAA, PLIN5, PLN, PLPBP, PMP2, PPP1R7, PRELP, PRMT1, PRR33, PSMC2, PTRHD1, RAB2A, RNF123, RNF170, RPL21, RPL24, RPL27, RPL30, RPL37A, RPS26, RPS6, RRAS2, S100A13, S100A4, SERBP1, SLC25A42, SLMAP, SNTB1, SRP14, STIM1, STRAP, SUN2, TAGLN, TARDBP, TFAM, TMX4, TPP1, TPP2, TUBB6, TXN2, UBE2L3, UCHL1, YWHAH

Column: 41598_2025_13942_MOESM2_ESM.xlsx-Table_S11_DirectDIA_STRING-Unnamed_9
Genes (63): ACADSB, ACSF2, ACSS1, ACTA2, ACTBL2, ACTN3, AHCY, AKR1C2, C4A, CALU, CAP1, COL1A1, COL1A2, CRYM, CSRP1, CUTC, DCTN1, DDOST, EIF2S1, EIF3A, FABP4, FARSB, GSR, H1-0, HNRNPC, ILK, KRT2, LAMB1, LONP1, MICOS10, MLIP, MYBPH, MYH11, MYL6B, MYL9, NEXN, PAFAH1B2, PANK4, PNPO, PPP1R3A, PRELP, PRKRA, PRXL2A, PSMA2, PSMC1, PSMD11, PSMD14, PVALB, RPL13, RPL27A, RPL32, RPN2, S100A11, S100A13, S100A6, SERPINF1, SGCG, SVIL, TAGLN, TMEM205, UCHL1, XPO1, YWHAQ

Column: 41598_2025_13942_MOESM2_ESM.xlsx-Table_S12-Proteasomal_degradation-related_proteins_identified_as_significantly_affected_by_the_appropriate_approach_in_IGT_NGT_comparison
Genes (28): PLAA, PSMA1, PSMA2, PSMA3, PSMA5, PSMB1, PSMB2, PSMB3, PSMC1, PSMC2, PSMC3, PSMC4, PSMC5, PSMC6, PSMD1, PSMD11, PSMD12, PSMD13, PSMD14, PSMD2, PSMD3, PSMD6, PSMD7, PSMD8, PSME1, PSME2, PSMF1, UCHL1

Column: 41598_2025_13942_MOESM2_ESM.xlsx-Table_S12-Unnamed_3
Genes (33): PLAA, PSMA1, PSMA2, PSMA3, PSMA4, PSMA5, PSMA6, PSMA7, PSMB1, PSMB2, PSMB5, PSMB7, PSMC1, PSMC2, PSMC3, PSMC4, PSMC5, PSMC6, PSMD1, PSMD12, PSMD13, PSMD14, PSMD2, PSMD3, PSMD4, PSMD6, PSMD7, PSMD8, PSME1, PSME2, PSMF1, UCHL1, UFD1

Column: 41598_2025_13942_MOESM2_ESM.xlsx-Table_S12-Unnamed_6
Genes (41): CUL1, CUL2, CUL3, CUL4A, PLAA, PSMA1, PSMA2, PSMA3, PSMA4, PSMA5, PSMA6, PSMA7, PSMB1, PSMB2, PSMB3, PSMB4, PSMB5, PSMB6, PSMC1, PSMC2, PSMC3, PSMC4, PSMC5, PSMC6, PSMD1, PSMD11, PSMD12, PSMD13, PSMD14, PSMD2, PSMD3, PSMD4, PSMD5, PSMD6, PSMD7, PSMD8, PSMD9, PSME1, PSME2, PSMF1, UFD1
